Paper: PMC6902340
Gene lists read by software from the paper's tables and supplementary files (Rummagene). Names were converted to human gene symbols, whatever the organism studied; row order is not kept.

Column: 13052_2019_Article_748.nxml--Unnamed_0
Caption: OPG plasma levels were significantly lower in patients with T1D than controls (p = 0.0**2**)  Associations of bone markers with HBA1cOPGRANKLRANKPTH25(0H)DALPCaPMg
Genes (5): OCA2, PTH, TNFRSF11A, TNFRSF11B, TNFSF11
